Gene lists read by software from the paper's tables and supplementary files (Rummagene). Names were converted to human gene symbols, whatever the organism studied; row order is not kept.

Genes (173): SCN1A, PTPN11, SPMIP7, SLC6A15, LRRK1, ZBTB18, TPPP, ZNF217, CD59, EGR1, FREM1, SYNE2, NR3C1, ZBTB4, SEC22C, SOX5, CCDC80, ZNF462, SMIM7, FOXP1, BAG6, MTIF2, MAP3K5, KDM2A, ARHGAP27, FGFBP1, RGS17, EIF3J, DISP3, TAX1BP1, LPAR2, PITX2, PKIA, UNC13C, CENPF, SEMA6D, ADGRL3, ADCY7, OSR1, TMEM63C, GDA, SLC4A5, SLC35H1, MYH1, VIPR2, RPL4, NMD3, PHF23, C1orf21, GABRA1, HACL1, REEP6, SCN3B, NDST3, MAGI3, CAV2, RHOBTB1, BLTP1, C1orf146, DHX34, CALB2, CSF2RB, AIFM2, FCHO1, CADPS2, NIF3L1, KIF5C, MT-ATP6, TBKBP1, C2, TBL1XR1, KLHDC8B, IKBKB, PANX2, VIP, SH3BP2, ADAMTSL3, NPTXR, CAPN11, SETD1B, KCNQ1, CAMK2N1, SLC24A2, DDC, EBF3, MAPK10, MLST8, KLHL22, PLEC, NECAB1, PLCXD2, NXPH3, MYH4, UTP25, PLEKHG1, EHMT1, ACBD5, MID1, TNXB, PLA2R1, SHANK3, FTL, WDR37, RGS16, GLB1L, LUZP1, KIF5A, ABHD3, PDYN, SCN5A, CD160, CITED1, YEATS2, SNED1, TCN2, CDH23, GPR161, GPR21, ZNF281, MT-ND2, THBS3, ARC, FOXP2, COL3A1, MAP3K19, TLR8, PPP1R3A, MROH2A, FCHSD1, DET1, SYT1, ATP9A, FOSB, CACNA1A, FAM180A, PHF24, RC3H2, IGFLR1, POU2F1, FOSL2, KCNJ13, WDFY4, TSPEAR, CRISPLD1, UBALD2, DENND1B, RAB33B, NSL1, COL6A3, DLK2, TP53, GABRE, IFIT1, SMIM30, CASC3, GPR85, KIAA1328, TGFBR2, LSS, ERBB4, ACSL3, ARFIP1, FRMD4B, SLC38A1, ETV3, USP19, ADAMTS2, MAB21L1, CPEB3, SPHK1, ST6GALNAC6, IFT80, NSD2
Column: 13041_2018_413_MOESM2_ESM.xlsx-Table_2-Table_2_List_of_DEG_Differentially_Expressed_Gene_from_RNA-Seq_analysis_results_Shank3_TG_hypothalamus_10-12_wk
Caption: because there was a report suggesting a lack of Shank3 expression in the hypothalamus [**2**]  Table S1. Summary of RNA-Seq mapping results (Shank3 TG hypothalamus 10–12 wk). Table S2. List of DEG (Differentially Expressed Gene) from RNA-Seq analysis results (Shank3 TG hypothalamus 10–12 wk). Table S3. GSEA (Gene-Set Enrichment analysis) (Shank3 TG hypothalamus 10–12 wk). Table S4. Comparison of ribosome-related GSEA core enrichment genes (Shank3 TG Hypothalamus, mPFC and Striatum). (XLSX 101 kb)

Genes (82): RPS15A, RSL24D1, RPL22, RPL30, RPSA, RPS27L, RPL34, RPLP0, RPS8, RPL39, RPS21, RPL29, RPS7, RPL15, RPL32, RPL23A, UBA52, RPL18, RPS23, RPS16, RPL9, RPL37A, RPL24, RPL35, RPL21, RPL23, RPL3L, RPL13A, RPS10, RPL12, RPS26, RPS17, RPL36A, RPS3A, RPL8, RPS15, RPS2, RPS29, RPS5, RPS9, RPLP2, RPL38, RPL27, RPL17, MRPL13, RPS3, RPS28, RPL7A, RPL10A, RPS6, RPL19, RPL3, RPLP1, RPS24, RPS19, RPS4Y1, RPS27A, RPL37, RPL27A, RPL11, RPL35A, RPL28, FAU, RPL14, RPS11, RPL26, RPS13, RPL7, RPL18A, RPL5, RPL10, RPL22L1, RPL31, RPL36, RPL36AL, RPS18, RPL4, RPS12, RPS20, RPL6, RPS25, RPL13
Column: 13041_2018_413_MOESM2_ESM.xlsx-Table_4-Unnamed_1; 13041_2018_413_MOESM2_ESM.xlsx-Table_4-Unnamed_9; 13041_2018_413_MOESM2_ESM.xlsx-Table_4-Unnamed_17

Paper: PMC6257967
